Paper: PMC4569740
Gene lists read by software from the paper's tables and supplementary files (Rummagene). Names were converted to human gene symbols, whatever the organism studied; row order is not kept.

Column: fnins-09-00322.nxml--Substrates_Interactors
Caption: AS mouse model brains, either at the level of protein expression or activity, including α**1**  Possible mammalian UBE3A substratesANXA1ARArcCDKN1BDLG1Ephexin5ESR2Herc2mGluR5SOD1TSC1TSC2UBE3A
Genes (10): ANXA1, AR, ARHGEF15, CDKN1B, DLG1, ESR2, SOD1, TSC1, TSC2, UBE3A
